Paper: PMC7844247
Source: Rummagene, which extracts columns of genes from supplementary tables. Genes are given as human symbols even where the study used another organism, and not in the table's order.

Column: 41598_2021_81610_MOESM15_ESM.xlsx-Supplemental_Table_S6_final-Unnamed_5
Caption: paralogs was, however, almost equal, 175 in DS1 and 174 in DS2 (Supplemental Table **S6**)  Supplementary Information 15
Genes (76): FAU, RACK1, RPL10, RPL10A, RPL11, RPL12, RPL13, RPL13A, RPL14, RPL15, RPL17, RPL18, RPL18A, RPL19, RPL21, RPL22, RPL23, RPL23A, RPL24, RPL26, RPL27, RPL27A, RPL28, RPL29, RPL3, RPL30, RPL31, RPL32, RPL34, RPL35, RPL35A, RPL36, RPL36A, RPL37, RPL37A, RPL38, RPL39, RPL4, RPL5, RPL6, RPL7, RPL7A, RPL8, RPL9, RPLP0, RPS10, RPS11, RPS12, RPS13, RPS14, RPS15, RPS15A, RPS16, RPS17, RPS18, RPS19, RPS2, RPS20, RPS21, RPS23, RPS24, RPS25, RPS26, RPS27, RPS27A, RPS28, RPS29, RPS3, RPS3A, RPS4X, RPS5, RPS6, RPS7, RPS8, RPS9, RPSA

Column: 41598_2021_81610_MOESM16_ESM.xlsx-Supplemental_Table_7A_60S-Unnamed_4
Caption: at 10 °C in the non-translating 60S fractions of reil double mutants (Supplemental Table **S7**)  Supplementary Information 16
Genes (28): RPL10, RPL10A, RPL11, RPL12, RPL13A, RPL14, RPL15, RPL17, RPL18A, RPL19, RPL21, RPL23A, RPL24, RPL26, RPL27A, RPL3, RPL30, RPL35, RPL35A, RPL37, RPL37A, RPL38, RPL5, RPL7, RPL7A, RPL8, RPL9, RPLP0

Column: 41598_2021_81610_MOESM16_ESM.xlsx-Supplemental_Table_7B_40S-Unnamed_4
Caption: at 10 °C in the non-translating 60S fractions of reil double mutants (Supplemental Table **S7**)  Supplementary Information 16
Genes (17): RPS12, RPS15, RPS18, RPS19, RPS2, RPS21, RPS23, RPS24, RPS25, RPS27, RPS28, RPS3, RPS5, RPS6, RPS7, RPS9, RPSA
